Source: Rummagene, which extracts columns of genes from supplementary tables. Genes are given as human symbols even where the study used another organism, and not in the table's order.

Genes (142): A2M ADAM15 ADAM17 ADM AGRN ANGPT1 ANXA1 APOC1 APOE APP ARF1 ARPC5 AZGP1 B2M BGN BST1 CALM1 CALM2 CALR CCL2 CCL28 CCL5 CCN1 CCN2 CD14 CD200 CD59 CDH1 COL14A1 COL16A1 COL18A1 COL1A1 COL1A2 COL2A1 COL3A1 COL4A1 COL4A2 COL4A3 COL6A1 COL6A2 COL7A1 COL8A1 COL9A2 CXCL12 CXCL2 CXCL3 DCN DSC3 DUSP18 EDIL3 EFEMP2 EFNA1 EFNA4 EGF FBN1 FGF1 FGF7 FN1 FST GDF11 GNAI2 GNAS GPC3 GPI GSTP1 HEBP1 HLA-A HLA-B HLA-C HLA-E HMGB1 HSP90AA1 HSP90B1 HSPA1A HSPA8 ICAM1 IGFBP4 IL17B IRAK4 JAG1 JAG2 LAMA1 LAMA4 LAMA5 LAMB3 LAMC1 LAMC2 LGALS1 LGALS3BP LGALS8 LRPAP1 MDK MFGE8 NAMPT NTF3 NTF4 NTN1 NUCB2 P4HB PDAP1 PDGFA PDGFC PDGFD PGF PKM PLAT PLAU PLTP PROS1 PRSS23 PSAP PSEN1 PTMA PTN RGMA RPS27A RTN4 S100A1 SAA1 SEMA3C SEMA4A SEMA4C SERPING1 SFRP1 SLPI SORBS1 TCTN1 TF TGS1 THBS1 TIMP1 TIMP2 TIMP3 TLN1 TNC UBA52 UBB UBC VCAN VCL VIM ZG16B
Column: Table_2.XLSX-Myoepithelial-Luminal-Myoepithelial_ligand_Epithelial_luminal_mature_receptor
Caption: full ranking lists of TNBC analysis using LR hunting and SingleCellSignalR were listed in **Supplementary Tables 2**  Click here for additional data file

Genes (150): ABCA1 ACKR1 ACKR2 ACKR4 ACVR1 ACVR1B ACVR2A ACVR2B ADAM17 ADCY1 ADRA2A ADRB2 AGTR1 AMFR APLP2 AQP1 AXL BCAM BEX3 BMPR1A BMPR2 CANX CAV1 CCR10 CCR3 CD151 CD2 CD200R1 CD247 CD36 CD4 CD44 CD46 CD47 CD63 CD69 CD74 CD81 CELSR1 CXCR4 DDR1 DSG2 EPHA1 EPHA2 ERAP1 ERBB2 ERBB3 ERBB4 FAS FGFR1 FZD6 FZD8 GPC1 GPR162 GPR37 GRM3 HFE HLA-F IGF1R IGF2R IL17RB IL17RC INSR ITGA10 ITGA2 ITGA3 ITGA5 ITGA6 ITGA9 ITGAE ITGAV ITGB1 ITGB2 ITGB4 ITGB5 ITGB6 ITGB8 LDLR LILRB2 LINGO1 LPAR3 LRP1 LRP2 LRP5 LRP6 MAG MET MRC2 MYLK NCSTN NEO1 NOTCH1 NOTCH2 NOTCH3 NOTCH4 NRP1 NRP2 NTRK2 NTRK3 OPRD1 PDE1A PDE1C PDGFRA PDGFRB PLAUR PLD2 PLPP6 PLSCR4 PLXNB1 PLXNB2 PLXND1 PTPRA PTPRF PTPRM PTPRS PTPRU RAMP2 RIPK1 RPSA RTN4RL1 RXRA S1PR3 SCARB1 SDC1 SDC2 SDC3 SDC4 SLC16A4 SMAD3 SORL1 SORT1 ST14 TFRC TGFBR1 TGFBR2 THBD TLR1 TLR2 TLR4 TLR5 TMEM222 TMEM67 TMPRSS6 TNFRSF11B TNFRSF19 TRAF2 TSPAN1 VANGL1 VIPR1 VLDLR
Column: Table_2.XLSX-Myoepithelial-Luminal-Unnamed_1
Caption: full ranking lists of TNBC analysis using LR hunting and SingleCellSignalR were listed in **Supplementary Tables 2**  Click here for additional data file

Genes (370): A2M ACTR2 ADAM10 ADAM12 ADAM15 ADAM17 ADAM9 ADM ADM2 AFDN AGRN AGT ALOX5AP AMH ANGPT1 ANOS1 ANXA1 APLN APOA1 APOC1 APOC2 APOE APP AREG ARF1 ARPC5 AZGP1 B2M BDNF BGN BMP4 BMP7 BST2 BTC C3 C4A C4B C5 CALM1 CALM2 CALM3 CALR CAMP CCL18 CCL19 CCL2 CCL28 CCL5 CCN1 CCN2 CD14 CD47 CD48 CD55 CD58 CD59 CD6 CD70 CD99 CDH1 CEACAM6 CFH CGN CHAD CLCF1 COL11A1 COL14A1 COL16A1 COL18A1 COL1A1 COL1A2 COL2A1 COL3A1 COL4A1 COL4A2 COL4A4 COL4A5 COL4A6 COL5A1 COL5A2 COL6A1 COL6A2 COL6A3 COL7A1 COL8A1 COL9A2 COL9A3 COMP CP CTF1 CTHRC1 CXCL1 CXCL10 CXCL11 CXCL12 CXCL13 CXCL16 CXCL2 CXCL3 CXCL6 CXCL8 CXCL9 DCN DHH DKK1 DLK1 DLK2 DLL1 DLL3 DLL4 DSC2 DSC3 DUSP18 EDA EDIL3 EFEMP1 EFEMP2 EFNA1 EFNA2 EFNA3 EFNA4 EFNA5 EFNB1 EFNB2 EFNB3 F10 F8 FABP5 FADD FARP2 FASLG FBLN1 FBN1 FGB FGF1 FGF11 FGF13 FGF14 FGF18 FGF19 FGF2 FGF7 FGF9 FGL1 FLT3LG FN1 FST GAL GAS6 GDF11 GDF5 GNAI2 GNAS GPC3 GPC6 GPI GRP GSTP1 GZMB HAS2 HBEGF HEBP1 HLA-A HLA-B HLA-C HLA-E HLA-F HLA-G HMGB1 HRAS HSP90AA1 HSP90B1 HSPA8 HSPG2 ICAM1 ICAM2 ICAM3 ICAM4 ICAM5 IFNE IFNG IGF1 IGF2 IGFBP4 IL11 IL15 IL16 IL17B IL18 IL1B IL20 IL26 IL33 IL7 INHBA INHBB ITGB3BP JAG1 JAG2 JAM3 KITLG L1CAM LAMA1 LAMA2 LAMA3 LAMA4 LAMA5 LAMB1 LAMB2 LAMB3 LAMC1 LAMC2 LCN2 LGALS1 LGALS3BP LGALS8 LGALS9 LIF LIN7C LIPC LRP1B LRPAP1 LTB LTBP1 LTBP3 LTF LUM LYPD3 LYZ MADCAM1 MAPK1 MDK MELTF MFAP2 MFGE8 MMP1 MMP2 MMP7 MST1 MTMR4 NAMPT NDP NGF NID1 NLGN2 NLGN3 NMB NPB NPNT NPW NRG1 NRG2 NTF3 NTF4 NTN1 NTN4 NUCB2 NXPH3 P4HB PDAP1 PDCD1LG2 PDGFA PDGFB PDGFC PDGFD PGF PI3 PIGF PIP PKM PLA2G10 PLAT PLAU PLTP PODXL PODXL2 POMC PON2 PROC PRSS23 PSAP PSEN1 PSPN PTDSS1 PTGS2 PTHLH PTMA PTN PVR QDPR RARRES2 RGMA RGMB RIMS2 RLN2 RPS27A RSPO1 RSPO3 RSPO4 RTN4 SAA1 SCGB3A1 SEMA3A SEMA3B SEMA3C SEMA3D SEMA3F SEMA4A SEMA4B SEMA4C SEMA4D SEMA5A SEMA6A SEMA6D SEMA7A SERPINA1 SERPINE1 SERPINE2 SERPING1 SFRP1 SFTPD SLIT2 SLPI SORBS1 SPINT1 SPON2 SPP1 SPTAN1 SPTBN2 SYTL3 TCN2 TCTN1 TF TFPI TGFA TGFB1 TGFB2 TGFB3 TGM2 TGS1 THBS1 TIMP1 TIMP2 TIMP3 TLN1 TNC TNF TNFSF10 TNFSF12 TNFSF13 TNFSF15 TNFSF9 TP53 TSLP UBA52 UBB UBC VCAM1 VCAN VCL VEGFA VEGFB VIM VTN WNT1 WNT3 WNT3A WNT5A ZG16B ZP3
Column: Table_2.XLSX-Myoepithelial-Luminal-Unnamed_6
Caption: full ranking lists of TNBC analysis using LR hunting and SingleCellSignalR were listed in **Supplementary Tables 2**  Click here for additional data file

Genes (300): ABCA1 ACKR1 ACVR1 ACVR1B ACVR2A ACVR2B ADAM17 ADCY1 ADCY9 ADGRE5 ADGRG1 ADORA1 ADORA2B ADRA2A ADRB2 AGR2 AGTR1 ALCAM ALOX5 AMFR APLP2 ASGR1 ATP6AP2 AXL BAMBI BCAM BEX3 BMPR1A BMPR1B BMPR2 C5AR2 CACNA1C CALCR CANX CAV1 CCR10 CCR7 CCRL2 CD151 CD2 CD247 CD27 CD36 CD4 CD40 CD44 CD46 CD47 CD63 CD69 CD74 CD81 CD82 CD9 CD96 CDH2 CDON CEACAM1 CELSR1 CHRM1 CHRM3 CRHR1 CXCR3 CXCR4 DCBLD2 DDR1 DDR2 DSG1 DSG2 DYSF EDA2R EFNA3 EGFR ENG EPHA1 EPHA10 EPHA2 EPHA4 EPHA7 EPHB3 EPHB4 EPHB6 EPOR ERAP1 ERBB2 ERBB3 ERBB4 ERG28 EZR F11R F2R F3 FAS FGFR1 FGFR2 FGFR3 FGFR4 FGFRL1 FLT1 FLT3 FLT4 FPR1 FZD1 FZD3 FZD4 FZD5 FZD6 FZD7 GJB2 GPC1 GPC2 GPC4 GPR162 GPR37 GPR37L1 GRPR HAVCR2 HFE HLA-F HTR2A IFITM1 IFNAR1 IFNAR2 IFNGR1 IFNGR2 IGF1R IGF2R IL10RB IL11RA IL17RB IL17RC IL1R1 IL1R2 IL1RAP IL20RA IL2RB IL2RG IL33R IL36R IL6ST IL7R INSR ITGA10 ITGA2 ITGA3 ITGA4 ITGA5 ITGA6 ITGA7 ITGA9 ITGAE ITGAL ITGAV ITGAX ITGB1 ITGB2 ITGB4 ITGB5 ITGB6 ITGB8 JMJD6 KCND1 KCNN4 KIDINS220 KIT KLRC1 KLRG1 KREMEN1 LDLR LGR4 LIFR LILRA4 LILRB2 LPAR3 LRP1 LRP11 LRP2 LRP5 LRP6 LRP8 LTBR LY96 MAGED1 MARCO MCAM MERTK MET MRC2 MSN MST1R MYLK NCSTN NECTIN2 NEO1 NGFR NOTCH1 NOTCH2 NOTCH3 NOTCH4 NPTN NRP1 NRXN1 NRXN3 NT5E NTRK1 NTRK2 OCLN PDCD2 PDE1C PDGFRB PECAM1 PGRMC1 PILRA PLA2R1 PLAUR PLD2 PLPP6 PLSCR4 PLXNA1 PLXNA2 PLXNA3 PLXNB1 PLXNB2 PLXNB3 PLXNC1 PLXND1 PRLR PROCR PTCH1 PTPRA PTPRF PTPRM PTPRS PTPRU PVR RAMP1 RAMP2 RAMP3 RET RHBDL2 RIPK1 ROBO1 ROR1 ROR2 RPSA RTN4R RTN4RL1 RXRA RYK S1PR3 SCARB1 SDC1 SDC2 SDC3 SDC4 SELL SIRPA SIRPG SLC16A4 SLC40A1 SMAD3 SORL1 SORT1 ST14 TEK TFRC TGFBR1 TGFBR2 TGFBR3 THBD TIGIT TLR1 TLR2 TLR5 TMEM222 TMEM67 TMPRSS6 TNFRSF10A TNFRSF10B TNFRSF10C TNFRSF10D TNFRSF11B TNFRSF12A TNFRSF14 TNFRSF19 TNFRSF1A TNFRSF1B TNFRSF21 TNFRSF25 TNFRSF9 TRADD TRAF2 TSPAN1 TYROBP UNC5A UNC5B VANGL1 VIPR1 VLDLR ZNRF3
Column: Table_2.XLSX-Myoepithelial-Luminal-Unnamed_7
Caption: full ranking lists of TNBC analysis using LR hunting and SingleCellSignalR were listed in **Supplementary Tables 2**  Click here for additional data file

Genes (34): AFDN APP AREG AZGP1 B2M C3 CCN2 CD14 CGN COL1A1 DSC2 EFNA1 FBLN1 FN1 GNAI2 GPI HLA-B HLA-C HLA-E HRAS LAMB3 LRPAP1 LYPD3 PKM PLAU RLN2 RPS27A RSPO1 TNFSF10 TNFSF13 UBA52 UBC VEGFA WNT7B
Column: Table_2.XLSX-Myoepithelial-Luminal-Unnamed_12
Caption: full ranking lists of TNBC analysis using LR hunting and SingleCellSignalR were listed in **Supplementary Tables 2**  Click here for additional data file

Genes (29): AGR2 AMFR CANX CD44 CD74 CD81 DDR1 DSG2 EGFR EPHB6 ERBB3 ERBB4 FZD1 HLA-F INSR ITGA3 ITGA6 ITGAV ITGB1 LDLR LRP6 NECTIN2 OCLN SLC16A4 SORT1 TGFBR1 TNFRSF10B TNFRSF1A VIPR1
Column: Table_2.XLSX-Myoepithelial-Luminal-Unnamed_13
Caption: full ranking lists of TNBC analysis using LR hunting and SingleCellSignalR were listed in **Supplementary Tables 2**  Click here for additional data file

Genes (155): ACTR2 ADAM15 ADAM17 ADM AFDN ALOX5AP ANXA1 APOE APP AREG ARF1 ARPC5 B2M BGN BMP2 BMP4 BST1 BTC C6orf15 CALM1 CALM2 CALM3 CALR CCL21 CCN1 CCN2 CDH1 CLCF1 COL14A1 COL16A1 COL18A1 COL1A2 COL2A1 COL3A1 COL4A1 COL4A2 COL4A5 COL5A2 COL6A1 COL6A2 COL6A3 COL7A1 CP CXCL11 CXCL12 CXCL2 CXCL3 DCN DLK2 DLL1 DSC2 DSC3 EFNA1 EFNB3 FABP5 FBLN1 FGF1 FGF13 FGF14 FGF18 FGF7 FIRRM FN1 FST GAL GNAI2 GNAS GPC3 GPI GSTP1 HBEGF HEBP1 HLA-A HLA-B HLA-C HLA-E HMGB1 HRAS HSP90AA1 HSP90B1 HSPA8 HSPG2 ICAM1 ICAM4 IGFBP4 IL11 IL6 ITGB3BP JAG1 JAM3 LAMA1 LAMA3 LAMA4 LAMB1 LAMB2 LAMB3 LAMC1 LAMC2 LGALS1 LGALS3BP LGALS8 LRPAP1 LTBP1 LTBP3 LYPD3 MDK MELTF MFGE8 MMP7 MTMR4 NAMPT NPB NRG1 NUCB2 PKM PLAU PRSS23 PSAP PTGS2 PTHLH PTMA PTN RGMB RPS27A RSPO3 RTN4 SAA1 SEMA4C SEMA6A SERPINE1 SFRP1 SLIT3 SORBS1 SPINT1 SPP1 SPTAN1 TF TGFB2 TGS1 THBS1 TIMP1 TIMP2 TIMP3 TLN1 TNC TNFSF10 TP53 UBA52 UBB UBC VCAN VCL VEGFA VIM VWF
Column: Table_2.XLSX-Myoepithelial-Luminal-Unnamed_18
Caption: full ranking lists of TNBC analysis using LR hunting and SingleCellSignalR were listed in **Supplementary Tables 2**  Click here for additional data file

Genes (125): ABCA1 ACKR3 ACVR1 ADAM17 ADCY7 ADRA2A ADRB2 AGR2 AGTR1 ALOX5 AMFR APLP2 BMPR2 CANX CAV1 CD151 CD36 CD44 CD46 CD47 CD63 CD74 CD79A CD81 CD82 CD9 CELSR1 CXCR4 DDR1 DSG2 EGFR ENG EPHA1 EPHA2 EPHB4 ERAP1 ERBB2 ERBB3 ERBB4 F3 FGFR1 FGFR2 FGFRL1 FZD6 FZD8 GP6 GPC1 GPC2 GPC4 GPR37 HLA-F IGF1R IL17RC IL6ST INSR ITGA2 ITGA3 ITGA5 ITGA6 ITGAE ITGAV ITGB1 ITGB4 ITGB5 ITGB6 ITGB8 LDLR LGR4 LRP2 LRP5 LRP6 LY96 NCSTN NECTIN2 NEO1 NOTCH1 NOTCH2 NOTCH3 NRP1 PDE1C PLAUR PLD2 PLSCR4 PLXNA2 PLXNB2 PRLR PTPRA PTPRF PTPRS RAMP2 RET RIPK1 ROBO2 RPSA RTN4RL1 RXRA S1PR3 SCARB1 SDC1 SDC2 SDC3 SDC4 SLC16A4 SLC40A1 SMAD3 SORL1 SORT1 ST14 TFRC TGFBR1 TGFBR2 TGFBR3 THBD TLR2 TMEM222 TNFRSF10A TNFRSF10B TNFRSF10D TNFRSF11B TNFRSF19 TNFRSF21 TRAF2 TSPAN1 VANGL1 VIPR1
Column: Table_2.XLSX-Myoepithelial-Luminal-Unnamed_19
Caption: full ranking lists of TNBC analysis using LR hunting and SingleCellSignalR were listed in **Supplementary Tables 2**  Click here for additional data file

Paper: PMC8420858 (part 13 of 13)
